Source: Rummagene, which extracts columns of genes from supplementary tables. Genes are given as human symbols even where the study used another organism, and not in the table's order.

Genes (19): ACRBP AURKC DMC1 FMR1NB FSIP1 HORMAD1 HORMAD2 MEIOB MOS NXF2 PRDM9 RAD21L1 REC8 SPO11 STAG3 STARD6 SYCE1 TACC3 TEX15
Column: ijms-17-00890.nxml--Protein
Caption: Many meiotic proteins are expressed in cancers and may perturb mechanisms maintaining genomic stability (**Table 1**)  List of meiotic proteins that potentially regulate genomic instability in cancerPRDM9SPO11TEX15DMC1MEIOBHORMAD1HORMAD2SCP-3/SYCP3SYCE1SCP-1/SYCP1REC8RAD21LSMC1βSTAG3AURKCMOSACRBPFMR1NBNXF2MAGEA5FSIP1TACC3STARD6

Paper: PMC4926424
